Source: Rummagene, which extracts columns of genes from supplementary tables. Genes are given as human symbols even where the study used another organism, and not in the table's order.

Genes (6): CD4, CD19, CCR2, PTPRC, FCGR1A, CD8A
Column: media-1.pdf-0-Antibody

Paper: PMC10592974
